Paper: PMC10015769
Gene lists read by software from the paper's tables and supplementary files (Rummagene). Names were converted to human gene symbols, whatever the organism studied; row order is not kept.

Column: 12876_2023_2689_MOESM4_ESM.docx-0-Posetive_genes
Caption: Supplementary Material 4. Supplementary Table S2. The top 50 positively/negatively associated genes with SLC38A2
Genes (49): AFF4, ARHGAP29, ARID2, BACH1, BNIP2, CAMSAP2, CAPRIN2, CDK17, CEP170, CLIC4, CLIP1, DNAJB4, EXOC5, FHIP2A, FOXO1, JMJD1C, KLHL28, LRRC8C, LYST, MAP4K5, MFAP3, MON2, NFAT5, NIN, OSBPL8, PAFAH1B1, PIK3CA, PPFIBP1, RANBP9, RC3H2, RICTOR, RLF, SCAF11, SECISBP2L, SLC38A2, SLK, SOCS4, TBC1D15, TCP11L2, TMTC3, TNKS2, TRAPPC6B, TRIM23, USP15, WASHC4, WDR47, ZDHHC17, ZFYVE16, ZNF644

Column: 12876_2023_2689_MOESM4_ESM.docx-0-Negative_genes
Caption: Supplementary Material 4. Supplementary Table S2. The top 50 positively/negatively associated genes with SLC38A2
Genes (50): ACTR1B, ANTKMT, BIN1, C1orf35, CHCHD10, CISD3, CLN6, CNPPD1, DECR2, DHRS11, DNPEP, DNPH1, DUS1L, ECI1, GALM, GFER, GHDC, HDAC10, HDHD3, IMP4, MCRIP2, MLST8, MPC2, MPND, MRM1, MRPS34, NAXE, NUBP2, NUDT14, PEX16, PLEKHJ1, PMF1, PRADC1, RAB20, RALY, RPIA, RPP25, SIRT6, SLC25A1, SSNA1, TEX264, THAP7, TMEM177, TMUB1, TOR2A, TOR3A, TPRN, YDJC, ZNF768, ZNF787

Column: 12876_2023_Article_2689.nxml--Gene_markers
Caption: Subsequently, the association between SLC38A**2**  Correlation analysis between SLC38A2 and related genes and markers of immune cells in STAD in TIMERPCD8ACD8BCD3DCD3ECD2CD19CD79ACD86CD115 (CSF1R)CCL2CD68IL10INOS (NOS2)IRF5COX2(PTGS2)CD163VSIG4MS4A4ACD66b (CEACAM8)CD11b (ITGAM)CCR7KIR2DL1KIR2DL3KIR2DL4KIR3DL1KIR3DL2KIR3DL3KIR2DS4HLA-DPB1HLA-DQB1HLA-DRAHLA-DPA1BDCA-1(CD1C)BDCA-4(NRP1)CD11c (ITGAX)T-bet (TBX21)STAT4STAT1IFN-γ (IFNG)TNF-α (TNF)GATA3STAT6STAT5AIL13BCL6IL21STAT3IL17AFOXP3CCR8STAT5BTGFβ (TGFB1)PD-1 (PDCD1)CTLA4LAG3TIM-3 (HAVCR2)GZMB
Genes (43): BCL6, CCL2, CCR7, CCR8, CD163, CD19, CD2, CD3D, CD3E, CD68, CD79A, CD86, CD8A, CD8B, CTLA4, FOXP3, GATA3, GZMB, HLA-DPA1, HLA-DPB1, HLA-DQB1, HLA-DRA, IL10, IL13, IL17A, IL21, IRF5, KIR2DL1, KIR2DL3, KIR2DL4, KIR2DS4, KIR3DL1, KIR3DL2, KIR3DL3, LAG3, MS4A4A, STAT1, STAT3, STAT4, STAT5A, STAT5B, STAT6, VSIG4
